Paper: PMC11957694
Source: Rummagene, which extracts columns of genes from supplementary tables. Genes are given as human symbols even where the study used another organism, and not in the table's order.

Column: jci-135-181517-s157.xlsx-Sheet3-Metabolism_genes_high_in_TLS_Low
Genes (100): ABAT, ABHD14A-ACY1, ACACA, ACADM, ACADSB, ACAT1, ACAT2, ACO1, ACO2, ACOX1, ACOX3, ACY1, ADSL, ADSS1, ADSS2, AGXT, AGXT2, ALDH3A2, ALDH6A1, ALDH7A1, ALDOA, AMT, ASNS, BCAT2, BCKDHA, BCKDHB, CAD, CCND1, CPS1, CTH, DBT, DHTKD1, DLAT, DLD, DLST, EARS2, ENO3, EP300, EPRS1, FH, GCSH, GLDC, GLUD2, GOT1, GOT2, GPT, GPT2, GSK3B, HADHA, HADHB, HAO1, HDAC1, HDAC2, HIBCH, HMGCS1, HMGCS2, IDH1, IDH2, IDH3A, LIAS, LIPT2, MARS2, MCEE, MDH2, MMUT, MTR, OGDH, OGDHL, PC, PCCA, PCCB, PDHA1, PDHB, PFKM, PHGDH, PKM, PPP2R1A, PPP2R1B, PPP2R5D, PSPH, PSTK, RPE, RPIA, SDHA, SDHC, SEPSECS, SHMT1, SHMT2, SKP2, SMAD2, SMAD4, SUCLA2, SUCLG2, TALDO1, TFDP1, TKT, TKTL1, YWHAE, YWHAG, YWHAQ

Column: jci-135-181517-s160.xlsx-ACAT1-IP-MS-ACAT1_IP-MS
Genes (139): ACAT1, ACLY, ACTN1, AHCY, ALB, ALDOA, ANXA2, ATP5F1A, AZGP1, CAPN1, CASP14, CCT2, CCT4, CCT8, CFL1, CKB, CLTCL1, CSTA, DCD, DIRAS2, DSC1, DSG1, DSP, ENO1, ENO3, ETFA, EZR, FABP5, FASN, FLG, FLG2, GFAP, GGCT, GPI, GSTP1, H1-2, H2AC20, H2BC18, H4C1, HBA1, HBB, HBG2, HNRNPH1, HNRNPU, HRNR, HSP90AA1, HSP90AB1, HSPA1B, HSPA5, HSPA8, HSPA9, HSPB1, HSPD1, JUP, KPNB1, KPRP, KRT1, KRT10, KRT14, KRT16, KRT17, KRT2, KRT31, KRT33A, KRT34, KRT5, KRT6A, KRT6B, KRT74, KRT78, KRT80, KRT81, KRT82, KRT85, KRT9, LCN1, LDHB, LGALS7, LTF, LYZ, MDH2, MYH10, NCCRP1, NEXN, NME1, NUCLEOLIN, PC, PCMT1, PFN1, PGAM1, PGK1, PIP, PKM, PPIB, PRSS1, PSMA2, PSMA4, RACK1, RPL10A, RPL14, RPL15, RPL17, RPL18, RPL22, RPL3, RPL30, RPL31, RPL35, RPL7, RPL8, RPL9, RPLP0, RPS16, RPS18, RPS2, RPS25, RPS26, RPS27A, RPS3A, RPS4X, RPS6, RPS9, RPSA, S100A7, S100A8, S100A9, SBSN, SERPINB12, SERPINB3, SFPQ, SLC25A6, SSBP1, TUBA3C, TUBB4B, TXN, USP17L17, VDAC1, VDAC3, YWHAZ

Column: jci-135-181517-s160.xlsx-ACAT1-IP-MS-Metabolism_related_protein
Genes (11): ALDOA, ENO1, ENO3, FASN, GPI, LDHB, MDH2, NME1, PC, PGAM1, PGK1

Column: jci-135-181517-s160.xlsx-ACAT1-IP-MS-ACAT1_STRING_Database
Genes (64): AACS, ACAA1, ACAA2, ACACA, ACACB, ACAD8, ACADL, ACADM, ACADS, ACADSB, ACADVL, ACAT2, ACLY, ACOX1, ACOX2, ACOX3, ACSL1, ACSL3, ACSM3, ACSS1, ACSS2, ACSS3, ALDH6A1, AUH, BDH1, BDH2, CPT1A, CPT2, CRAT, CRYL1, CS, ECHDC1, ECHDC2, ECHS1, ECI1, ECI2, EHHADH, ETFA, ETFB, ETFDH, GCDH, HADH, HADHA, HADHB, HIBCH, HMGCL, HMGCLL1, HMGCS1, HMGCS2, HSD17B4, HSDL2, HTD2, IVD, MCCC1, MCCC2, MLYCD, OXCT1, OXCT2, PCCA, PCCB, SCP2, SUCLA2, SUCLG1, SUCLG2

Column: jci-135-181517-s160.xlsx-ACAT1-IP-MS-Metabolism_related_protein_1
Genes (33): ACAA1, ACAA2, ACACA, ACADL, ACADM, ACADS, ACADSB, ACADVL, ACAT2, ACOX1, ACOX3, ACSL1, ACSL3, ACSS1, ACSS2, ALDH6A1, CPT1A, CPT2, CS, ECHS1, EHHADH, HADH, HADHA, HADHB, HIBCH, HSD17B4, HTD2, PCCA, PCCB, SCP2, SUCLA2, SUCLG1, SUCLG2
